Paper: PMC7939521
Source: Rummagene, which extracts columns of genes from supplementary tables. Genes are given as human symbols even where the study used another organism, and not in the table's order.

Column: mmc5.xlsx-Sheet2-H_L_ratio_Log2__mean
Caption: all NCC-SILAC-MS datasets identified a number of novel putative fork repair proteins (Figure 6A; **Table S4**)  Table S4. List of putative fork repair proteins, related to Figure 6
Genes (12): LYAR, ARAF, NDRG3, RBM34, PRP4K, PSMC3IP, NIFK, AFF4, RELA, LRRC41, NFKB1, UBAP2

Column: mmc3.xlsx-Sheet1-Gene_names
Caption: previous analysis of HU arrested forks by iPOND (Dungrawala et al., 2015; Figure S2G; **Table S2**)  Table S2. List of proteins enriched at replication forks stalled by HU treatment in iPOND and NCC, related to Figure 2
Genes (50): SMC1A, H1-2, ZMYM4, RNF169, SMARCB1, XPC, CDCA5, H1-10, NIPBL, H4C1, SAP130, RAD21, SMC3, SMARCAL1, RSF1, RAD1, RPA2, FANCA, FANCD2, RAD9A, CTCF, RAD18, ATR, TOP3A, ZNF512, BARD1, PHIP, HUS1, FANCI, STAG2, RPA1, CDCA8, UIMC1, PRP4K, KMT2A, TOPBP1, BABAM2, PDS5B, WRN, BLM, INTS3, STAG1, MBD1, EZH2, BRD1, MDC1, MMS22L, HP1BP3, HDGFL3, BRCA1
